Source: Rummagene, which extracts columns of genes from supplementary tables. Genes are given as human symbols even where the study used another organism, and not in the table's order.

Genes (14): BNIP3, HOXA4, GATA4, GATA6, HOXA2, NOTCH1, PDK1, FN1, IGF2, VEGFA, BMI1, HOXA7, HK2, MYC
Column: 41467_2020_14870_MOESM5_ESM.xlsx-Figure_S5-FigS5A

Paper: PMC7048933
